Source: Rummagene, which extracts columns of genes from supplementary tables. Genes are given as human symbols even where the study used another organism, and not in the table's order.

Genes (1672): ANO5, MAN1B1, HBB, DBT, POMGNT1, GJB3, FKRP, ERLIN2, LAMA4, ATP8B1, ANO10, COL27A1, LRBA, APC, NDUFB11, NMNAT1, HDAC8, MYOZ2, FGA, TGM1, POLE, ARSL, MEN1, TINF2, OAT, RECQL4, KCNJ1, NHP2, MYOT, PMPCA, PKLR, SLC2A1, RNF213, POLR3B, POLH, SYNE4, ARID1A, AMT, CRX, ANKRD1, NGLY1, PDE6C, SCN1A, TNNC1, SIX5, PIGL, ACTG2, AIP, CYP4V2, DNAH5, B3GLCT, NDUFS2, DDX3X, GFM2, SLC52A2, AFG2A, SLC25A20, PPOX, INF2, IDUA, DYSF, MATR3, IL17RD, KCNQ2, MASP2, ASS1, ZBTB20, GAREM2, IL7R, GRHL2, MTMR2, ATPAF2, BMPR2, DNAI1, SKI, FGD4, DLX5, LEFTY2, CNGA3, LIPC, PARN, ZEB2, RPL10, ABRAXAS1, CTC1, SDHD, SIX3, TFAP2A, RYR1, CYP2C19, CASR, PHC1, NCF1, BCKDHA, ACTA2, PAH, SGCB, HCN4, SEMA4A, PAFAH1B1, CRYBA1, KMT2A, LRSAM1, CAV3, ADA, YARS2, RPGR, MRPS22, AR, FANCF, DTNBP1, GLE1, SHOC2, COL4A1, ASPM, BIN1, ERBB4, NLGN4X, SZT2, INVS, GRIN2A, DVL1, VMA22, EBP, ALPL, ZFYVE27, SLC25A4, XPC, MGAT2, ABCB7, MYH8, TP63, SLC45A2, RELN, KANSL1, MAGI2, ALG12, MATN3, ACSF3, DCLRE1B, DIAPH1, WASHC5, ERCC2, NECAP1, HSPD1, DCDC2, TH, SGCG, KIF1A, FCGR2A, DBH, KCNA5, DCLRE1C, LPL, ADNP, ATG16L1, PCDH15, SERPINA1, RPGRIP1L, SP110, TMEM127, SLC16A1, CTRC, HGF, TSEN54, FBP1, PTCH1, NCF2, ALMS1, DPH1, RARS1, ATXN3, GYS2, HNF1A, DNAH8, RERE, PHKB, NPHS1, PCYT1A, MOCS2, SCN4A, CHRDL1, CRYGD, ABCA3, BBS4, TRB, COX10, TFAP2B, TMEM216, PRPH2, TUSC3, GATA1, LACC1, SLC4A1, MTPAP, ACAD8, RXYLT1, IARS2, GNPTAB, RMND1, FKTN, SCO2, CCM2, OTC, LOXHD1, RLBP1, DRC9, EIF2B5, HPS4, COL6A1, NDUFV1, SFTPA1, FAH, ITPA, ETFB, DRC2, AIPL1, IVD, RTTN, HPS5, OTOGL, ACTN2, MYH9, CYP2C9, SCO1, DAG1, FGF3, BLM, CLN3, JPH2, ZSWIM6, POLG2, BAAT, ARL13B, CCDC22, AMPD1, ALDH5A1, GDNF, SERPINB6, MYBPC3, LYST, CLN8, CDK4, APP, OCRL, DES, RLIM, GSDME, HSPG2, AGL, TSC2, CYBA, TCTN2, WAS, RAB3GAP1, MYL2, KRT6A, CBS, TMEM126A, CPAP, PDHA1, WT1, PRODH, LARGE1, WDPCP, NME8, TYR, FMR1, ACADS, AKAP9, OTOA, MLYCD, FHL1, MEFV, SLC26A5, TSPEAR, CACNA1S, CDC6, MCCC2, RAD51C, PGAM2, RET, RBM8A, MESP2, MKS1, FH, PKP2, LFNG, GABRG2, TMIE, SLITRK6, OBSL1, CACNB4, CHM, CDCA7L, PMS2, MPL, PROKR2, MYH14, HEXB, EGR2, PNPO, TUBA8, EP300, TMEM67, ABCA5, RB1, CHAMP1, PQBP1, KCTD1, DLL3, SPTA1, GP1BA, PEX1, CACNA1C, DNAAF5, SLC22A5, FGB, WDR36, RAD21, COG1, IFT122, MUC5B, NDUFAF5, CFTR, FBXL4, FASTKD2, MPI, SDHB, KRT14, TNNI2, SCN1B, CEACAM16, DNAAF19, TNNI3, NDUFS1, DNAJC13, NHLRC1, GHR, CHRNB1, GPD1L, PRNP, DLD, CDH1, PRDM16, CPLANE1, MFF, AP4E1, CRH, CA5A, HPS3, DSPP, SOS1, MTRR, POLR3A, PIK3CD, CACNA2D2, ZNF423, CRYM, EYA4, BHLHA9, ODAD3, EZH2, HADHA, PHOX2B, EPM2A, LTBP2, APTX, TIMM8A, RGR, PLCB1, SLC20A2, LRP5, RPL36A-HNRNPH2, PRICKLE2, NR2E3, PLEC, FSHR, CANT1, ATP1A2, FTL, HNF1B, TRMU, CHRNE, EDARADD, CCDC50, PDE6H, PDGFRA, CUL3, GATA2, F13B, RETREG1, ACSL4, BBS12, RANBP2, SLC19A2, TSC1, ADAMTSL2, CEP152, CYP27A1, TRPM6, CEP128, FAM111A, C19orf12, ELP1, LAMP2, ATL1, NIPA1, FBN1, TRIOBP, HNF4A, SCN5A, DOK7, VPS13B, PCCA, KCNH2, PRRT2, NPHS2, MC4R, KIF5C, SOX9, F2, EPCAM, ATP6V0A4, SMAD3, TBX5, HSPB8, LRPPRC, TRPM4, KCNJ10, MSRB3, ATP7A, GALT, NPC2, BCS1L, PROC, TREX1, EIF2B3, CDON, MED13L, PC, OPTN, NF2, PCCB, PIGV, ENPP1, CRYBB3, USH1C, DLL4, VCAN, KCTD7, CSNK2A1, FHL2, NUDT15, AFF2, PEX7, GNPTG, UNC80, COQ9, GDI1, EIF2B4, ALK, ATP13A2, PKHD1, XDH, JAG1, CHRNA2, NRXN1, TBCE, GFER, SCN9A, CA4, FOXP2, SLC37A4, VMA21, HIBCH, PMM2, DCX, MED25, FBN2, SMARCE1, CACNA1A, TNNT2, MTO1, KNL1, COMT, FREM2, OCLN, MEA1, CDKL5, BBS10, COL18A1, KDM5C, TMEM231, SLC2A2, INSR, TMPRSS3, IL2RG, EYA1, FANCG, DTNA, ABCC8, CAV1, MITF, GCK, TPM3, GRHPR, CRBN, PDSS2, HIVEP2, CLCN4, PTPN11, GMPPB, RPS28, SUCLA2, RASA1, STAT1, KCNJ5, LMNB2, SLC25A15, SMAD9, CALM1, MYO1A, ARHGEF6, KCNH1, CDT1, DRD2, SPAST, ZMPSTE24, GABRA1, STAMBP, ATR, MAOA, SLC12A6, DOCK7, DNAAF2, GLIS2, CHEK2, MAF, CDKN1B, ATP1A3, B3GALNT2, SLX4, GFM1, COL9A1, ARSA, GUCY2D, CHD7, SDHAF2, GFI1B, ADSL, MMAA, CSF3R, ACTG1, GPR143, TUBB3, MOGS, ANAPC15, B4GALNT1, RPS17, ABCG2, DNA2, SIL1, NEXMIF, ZNF141, RD3, ATF6, SLC3A1, CEP290, LAMC3, ACTC1, GJC2, CYP2D6, F7, TNK2, TNFRSF11A, ARFGEF1, MSR1, ADAR, PEPD, MYO15A, HTT, EDN3, STK11, BAG3, ANK2, ADCY5, TGFBR2, TMEM237, JAK3, CASD1, COCH, G6PD, SLITRK1, RPS6KA3, NSUN6, GCDH, ARID1B, CSTB, ASL, DNAAF3, SURF1, ROGDI, GFAP, KIF5A, TMC1, KCNMA1, SYNGAP1, FOXL2, LAMC2, DOLK, APOE, ODAD2, INPPL1, FOXRED1, PDX1, BLK, PHGDH, FGF23, KMT2D, HJV, UNC13D, BRAT1, FTCD, VPS33B, MPV17, SETBP1, NFKB2, PIK3CA, ABCA7, PRF1, CCDC78, COL11A2, RAB28, ZMYND10, KCNQ3, CPA6, RAB27A, BBS2, PLEKHG5, PAX2, DKC1, KIF21A, EPG5, ZIC2, MRAP, SPINK5, IFT38, EMC1, CIB2, ADAT3, FRRS1L, GP9, EXOSC3, ANKK1, NEU1, SRCAP, KATNIP, CHCHD10, ALG9, CALR3, CRLF1, DNAI2, GNE, EIF2AK3, COL9A2, ARFGEF2, LDLR, CHRND, SSR4, SLC17A8, NDUFV2, PROM1, NSDHL, NDE1, TUBB2A, GNPAT, WFS1, TTC21B, KLF11, G6PC3, DOP1A, JUP, CDKN1C, VPS13C, GNB1, BUB1B, AP1S2, SCN2A, IL36RN, POLG, HES7, IFT172, APOC3, KAT6A, B9D1, RAB3GAP2, CSF1R, FANCB, SALL4, ELN, PLP1, HGD, MCM9, SDHAF1, TRDN, BRWD3, MMACHC, VMA12, NODAL, LCA5, PLCB4, OPHN1, NOP10, GAN, FREM1, CLCF1, GPSM2, TBCK, MTTP, GPC3, ALG13, CFAP298, CRPPA, RDX, STIL, TTN, TKT, ACAT1, DHFR, BTD, KIF7, STRC, DPYD, RYR2, HRAS, NAGLU, HESX1, ALS2, TPM2, DLG3, RANGRF, MYO7A, DSP, ASTN2, MYO3A, GCH1, NHS, COL11A1, SCARB2, EFHC1, COQ6, CPS1, NOD2, SNTA1, NF1, DYNC1H1, HGSNAT, STXBP2, RIPPLY2, NR2F1, INPP5E, SCNN1B, MCIDAS, SUMF1, SMG9, ATP6V1B1, BCKDK, CYP7B1, DDOST, SMC3, PANK2, CFH, CYP17A1, SCN10A, FANCD2, G6PC1, ELAC2, WNT5A, TTC8, MAP2K2, GFPT1, PRPS1, PRKN, GRIA3, FGFR3, CYP2U1, TELO2, TARDBP, DNASE1L1, HYCC1, NAA10, ALG6, ST3GAL3, ESRRB, HEPACAM, KCNE3, MECP2, ADAMTSL4, MCPH1, TBC1D24, GLIS3, ACADM, ATP6V0A2, MYLK, PCDH19, BBS5, CFL2, PURA, FBLN5, C2CD3, HCFC1, CRB1, ESCO2, ADGRV1, ADGRG2, EFTUD2, TCTN1, AP5Z1, POMT2, TFRC, NPHP4, ALG1, GATA6, ARG1, BMP2, HMBS, PNKP, F8, NDP, STRA6, NEXN, NOTCH1, RAB33A, MTM1, ELOVL4, ALOX12B, NEB, CBR4, FTO, ACO2, AHI1, FMO3, DRAM2, ITGB4, INS-IGF2, OPA1, GALC, TGFB3, DNAJB6, KCNT1, UMPS, SHOX, TCTN3, ADAMTS13, PIGT, SLC35C1, PEX10, F13A1, KCND3, CTSC, SUCLG1, TSEN2, SBF1, ILK, EFNB1, POC1A, SPG11, OCA2, NQO1, EYS, BBS7, MAFB, COQ2, ALDH3A2, GBA1, ABCB11, VPS11, SLC26A3, AGK, EPM2AIP1, FGFR1, NLRC4, DNAJB2, FLNA, EMILIN1, TXNRD2, MPO, PDHX, ITPR1, XRCC4, FLCN, SYNE1, FIG4, SYNE2, MFN2, GIGYF2, ACTB, PALLD, CLN5, JAGN1, GRN, FAM161A, ZAP70, ECHS1, GPHN, RSPH4A, PLOD1, ASPA, ALG8, FLG, TNXB, CWF19L1, ADD1, TCOF1, LGI1, KIT, FARS2, AGPS, HSPB1, NTRK1, ARV1, MYH7, ADGRG1, KCNK3, GATAD1, LIFR, SLC19A3, ATXN10, TULP1, BLOC1S3, AXIN2, GH1, NDUFS7, CCDC40, SCN8A, TTPA, LINS1, ZFYVE26, CDKN2A, GLRB, SLC25A19, DDX41, ITGA7, BTK, SLC46A1, COL6A3, PEX26, KLF8, DGUOK, CHRNB2, TGFB2, PCARE, FANCC, VLDLR, COL5A2, MRE11, GLI2, GAA, LARS2, SCNN1G, ACADVL, FANCL, NEUROD1, KAT6B, UBE3A, TMEM43, TBXAS1, CNTNAP2, PSEN1, ILDR1, RIT1, DCTN1, BBS9, SH3TC2, ACAD9, NDUFS4, ZNF674, DMD, FOLR1, CDAN1, BRIP1, TAF6, PCNT, TECTA, MMUT, SUOX, PAX3, USH1G, SMARCA2, FOXH1, CPT1A, TRPV3, OFD1, SPTAN1, MYO6, ELANE, CBL, PRKCSH, SBF2, COMP, SERPINC1, GATM, ENG, LITAF, CHMP1A, PTCHD1, SLC25A13, MCEE, TCF4, MID1, GLRA1, MBD5, SMPD1, HARS2, DNAAF1, RPS24, CLPP, BEST1, STXBP1, ETHE1, RBBP8, CLCN5, HEXA, AGTR2, CDK5RAP2, KBTBD13, TGM6, EVC, HFE, AGPAT2, MPDU1, UROD, CUBN, TMEM70, SMAD4, MTRFR, CDC73, SPRED1, PSTPIP1, TFG, MTFMT, FLNB, CRELD1, L1CAM, DGKE, HPS6, GNAI3, MARVELD2, PPT1, CHRNA3, SF3B4, CACNA2D1, ZIC3, SLC30A10, LAMA2, MMAB, ABAT, BRAF, KRT17, SLC17A5, CC2D1A, KRT25, SLC6A8, MCOLN1, COL4A4, PIK3R1, TREM2, WNK1, DCN, SLC7A9, GLB1, GDAP1, KCNQ4, SLC25A3, CTSK, DUSP29, EFEMP2, B3GAT3, COX15, PSEN2, GLI3, ATN1, TPM1, HERC1, MYPN, CNGB3, COLQ, UCP2, VKORC1, TPP1, IDS, EDNRB, HINT1, NSUN2, HUWE1, RUNX2, NPHP1, EOGT, FRAS1, CD3D, SBDS, ROR2, KCNB1, KRAS, CAPN3, TMEM138, LPIN2, CYP24A1, MYH3, RAG1, ASCL1, SPAG1, PITPNM3, ADCY1, F11, IGHMBP2, FOXP1, DHCR7, AVPR2, PDLIM3, PYGL, ALX4, RSPH3, GJB6, HBA2, NIPBL, ATRX, MTR, WDR19, PGAP1, CHRNG, OPRM1, AP4S1, MYH11, SGSH, GRM6, CTDP1, DYRK1A, HOGA1, KCNJ2, KCNJ11, FXN, SCN3B, TYMP, MYH6, VRK1, CPT2, PEX6, GLUD1, GIPC3, TAPBPL, ITGB3, TMPO, EVC2, ABCB4, HADHB, TERT, SMS, MYL3, DNAJC5, CSPP1, SLC29A3, GJB2, FANCM, HPS1, FBXL3, HLCS, GAMT, MTHFR, PDZD7, PRKAG2, SGCD, ATM, KRT5, RNASEH2A, NCSTN, KLHL41, WASHC4, SLC16A2, ETV6, ZNF407, SLC24A1, AP3B1, LAMB3, KERA, ODAD1, PNPT1, SLC2A10, FANCI, PNPLA6, GATA4, ABCA12, VCL, SAMHD1, TK2, TUBB2B, HMGCL, MPZ, MMADHC, DHDDS, F5, KRT74, CLPB, TGFBR1, BARD1, DARS2, KCNK9, POMGNT2, EPHX1, CRYAA, CDH23, BIVM-ERCC5, EXT2, VWF, UBA1, RAF1, CHRNA4, TJP2, RAB18, RP1, NDUFA1, SLC6A5, HTRA1, ERCC1, STIM1, CP, MBTPS2, APOB, COL1A1, RAPSN, FGF8, CLP1, KRIT1, TSEN15, SDHA, FOXC1, CYP21A2, SLC26A4, SRD5A3, NAGS, DEPDC5, AUH, ECEL1, SETX, MAX, SPG7, C12orf57, ALAS2, SYN1, SLC12A3, RPS7, CEP135, DNM2, MKKS, PALB2, RAD51D, GNAS, FOXG1, TCIRG1, DSC2, DNAAF11, GALNT12, RAD51, NPC1, STAT3, BSCL2, CHAT, DCAF17, WDR35, C3, ACD, TEK, MAN2B1, LRRK2, CEP85L, KLLN, LEMD2, LDB3, MET, ATP6V1B2, SLC25A22, PET100, TNNT1, NEBL, LIG4, ETFDH, RRM2B, FLNC, SHH, TRIM37, SQSTM1, GRIN2B, SLC35A2, NOTCH3, ANKLE2, DNAL1, SEPTIN9, GALE, MED12, CERS1, NDUFA10, C1QTNF5, BBIP1, TMEM126B, SNRNP200, PMP22, SMARCA4, EMD, DICER1, CTSA, MAGEL2, DNM1L, WNT10A, ABCC6, TNNT3, IFT43, PRKG1, RUNX1, CLCN2, NSD1, FSCN2, TSR2, SCNN1A, ATP7B, CTNS, CUL4B, NDRG1, SEC23B, USH2A, KLHL7, CYB5R3, KCNJ8, MTOR, ERCC4, POGZ, FGD1, NDUFAF1, CIT, CHMP2B, TNFRSF1A, PPARG, COG5, GABRB3, SRPX2, KCNJ18, COQ8A, CYP3A4, DRC1, MYBPC1, MYH2, CACNA1F, ETFA, COL6A2, PTRH2, DIABLO, MSH6, LZTFL1, BMPR1A, PHF6, SCN3A, PRICKLE1, GOSR2, PCSK9, TRAPPC9, MSX2, ERCC8, ANK3, WDR73, P3H1, NBN, ZNF81, CASP10, GUCA1B, ENAM, PAPSS2, EPB42, NDUFA9, SOX3, EHMT1, NKX2-5, HYDIN, AHCY, CRIPT, RBM20, AHDC1, NRAS, REEP1, TSEN34, NR1H4, CRYAB, WDR62, COL9A3, DOCK8, GJA1, CNTN1, PIEZO2, IQSEC2, AP4M1, BSND, AARS1, CYP2B6, RSPH9, MVK, AQP2, PKD2, MFSD8, GNRHR, PIK3R5, FAM20C, SLC6A19, SGCA, CLCNKB, CLRN1, DNMT1, PROS1, WWOX, RAI1, POU4F3, FERMT1, ABCA4, ADGRG6, IQCB1, PYGM, BBS1, BRCA2, TANGO2, PRKAR1A, MAP2K1, PLA2G6, FBLN1, PJVK, TTC19, CCDC39, POMT1, PNPLA2, CREBBP, SOS2, LAMA1, CACNB2, UNC119, FGFR2, NUBPL, ST3GAL5, PIEZO1, LMNA, TG, CCNO, TYK2, GALNS, TCF7L2, DHTKD1, CACNA2D4, TYROBP, PEX12, HPRT1, GNAT2, LTBP4, TBX6, APRT, ABCC9, CLCN7, HADH, AKAP19, DHODH, POLR2F, CSRP3, UROS, NEK8, ADD3, DSG2, MLC1, LMBR1, POLD1, CCDC88C, RNF43, RARS2, HCN1, SHANK3, DYNC2H1, GJA8, VIPAS39, RPE65, LIPA, CYBB, TXNL4A, MYCN, SMCHD1, CHD2, ERCC6, F12, MEF2C, WRN, OTOF, SEMA3E, WRAP53, PROP1, SMARCB1, SMC1A, PAX4, CC2D2A, GM2A, KIAA0586, SLC9A6, GUSB, DPM2, C8B, OTOG, SOD1, CYP1B1, LRTOMT, SIX1, HNRNPK, AGRN, ITGA2B, ACVR2B, HPSE2, NAGA, PHYH, SPATA7, ATP6AP2, COL1A2, TNFRSF13B, OPA3, MLH3, CHRNA1, CTF1, WHRN, NEFL, ABCB1, BCOR, GJB1, TTR, KCNA1, B9D2, KARS1, KCNQ1, KCNE1, PACS1, ARX, AIRE, KDM6A, ARSB, MC1R, SHROOM4, NALCN, ARHGEF10, COL4A5, IFT80, PDGFRB, PTEN, BMP15, XPA, CEP164, CUL7, COPA, RHO, HAMP, SLC26A2, GLDC, CASQ2, COL3A1, FANCA, PEX5, XRCC2, RPS26, CDIN1, SDHC, SLC52A3, TCAP, ALDH7A1, FLAD1, TGFB1, TOR1A, IDH2, NOTCH2, BRCA1, CLN6, MUTYH, KCNE2, CACNA1D, MUSK, DVL3, AFG3L2, EFEMP1, COL2A1, TP53, RAB39B, SPTLC1, COG4, LRP2, ACVRL1, GMNN, TRPV4, SELENON, MYOM1, IER3IP1, HOXB13, PAX6, TUBB8, PHKA2, GPIHBP1, KIF1B, ORC4, CEBPA, RAD50, RPGRIP1, COL5A1, FZD6, RBP3, GPR161, AGA, SPINK1, EDA, CATSPER1, AARS2, EEF1A2, FBXO11, ALDOB, SPR, CD320, SACS, ABCD1, KLHL3, AGXT, HCCS, NCF4, BRF1, ACTA1, KCNV2, CALM2, HSD17B4, PRX, NLRP3, PGM3, MRPL44, SALL1, CTSD, CASK, SH3PXD2B, ISCU, MSH2, MYLK2, CLDN14, SOD2, VHL, TTBK2, TSFM, PIK3R2, PRKCG, GBE1, COG6, PDE6B, ABCG5, RSPH1, TFR2, DNAH11, MLH1, AGT, ALG11, MCCC1, FECH, DNAJC21, SCN4B, F9, BCKDHB, TUBA1A, KDM1A, SFTPB, BAP1, SMARCAL1, CLCN1
Column: gim201760x7.xlsx-table_all_ExAC_consensus_Oct201-gene
Caption: Click here for additional data file

Paper: PMC5632819
